Paper: PMC7226785
Source: Rummagene, which extracts columns of genes from supplementary tables. Genes are given as human symbols even where the study used another organism, and not in the table's order.

Column: cells-09-00877.nxml--Genes
Caption: **Table 3**  The top 10 up-regulated genes associated with the regulation of cell differentiation categories based on biological process GO:0030154 in NOB-treated cellsRENPAEPTRIM67EGR1ACRBPDLX2VASNSQSTM1CATSPER1NTRK1
Genes (5): EGR1 GAPDH GP9 ITGA2B ITGB3
